Source: Rummagene, which extracts columns of genes from supplementary tables. Genes are given as human symbols even where the study used another organism, and not in the table's order.

Genes (5): CCL2, CXCL10, IL1RN, IL9, TNF
Column: cpn-22-2-285.nxml-Table_2-Cytokine_pg_ml

Paper: PMC11024699
